Paper: PMC5376649 (part 2 of 5)
Gene lists read by software from the paper's tables and supplementary files (Rummagene). Names were converted to human gene symbols, whatever the organism studied; row order is not kept.

Column: ncomms14744-s13.xlsx-Intersections_with_screen_hits-Unnamed_8
Caption: Supplementary Data 12Intersection of list of genes associated with human epidermal stem cell- and terminal differentiation-specific enhancers and the lists of screen gene target hits
Genes (1896): SMPDL3A, AGMAT, SETD5, ITGB3, GSDME, FOXK2, IL12RB2, TREH, PDLIM5, ANK2, MYO18B, METAP1, BCLAF1, MAGEB2, HEATR3, ONECUT3, COQ2, CAPN11, HADH, TM4SF1, AREG, KBTBD2, AHNAK, PHYHIP, GCNT4, SPR, GAP43, CYB5B, HTR1B, ADGRF1, RIMS3, LAMA4, CYB5D2, CYFIP1, SSR2, EFEMP1, PNRC2, CCNY, NAV3, DHFR2, LASP1, PRKCA, NAALADL2, CSF3R, RSPRY1, ZNF827, CXXC5, SCLY, ZNF318, NSMCE4A, MT4, COLEC12, H1-0, DTX4, TCP11L1, CDKL3, COLQ, RYK, JDP2, MYOZ1, CRADD, GTF2F2, RREB1, SERPINA3, N4BP2, RUNX3, LCOR, ADGRE1, CST3, ANKRD46, LHX3, SEC31A, CUZD1, ADSS2, IGF2BP3, PPP2CA, RNF7, PKD1L1, HOOK2, BCL11A, PKP4, INTS1, FZD2, CROCC, CDC42EP3, KLRK1, HSD17B7, ESCO2, TSPAN14, BCL3, KCMF1, ABHD3, FEM1B, UBAP2L, OR4E2, DDX10, RNF217, ADCY9, GRID1, SKAP2, CCNG2, RHBDF2, MRPL1, EIF4EBP2, FIG4, TCP10L, RASL11B, KSR2, SLC9A7, CCN6, ELF2, NPFFR1, BBS10, DOCK4, AVEN, NDUFA9, TANK, MAPK1, LARGE2, HAUS6, SIRAL2, KDM6B, DYSF, MLLT1, COBLL1, DKK3, TIMP4, PRDX3, TP53BP2, ME3, TMCO2, DSTYK, PLA2G4A, AHSG, ARAP2, TNFSF8, MLLT11, NFIL3, FAM177A1, ZNF354C, ZNF580, DAB2IP, THY1, STING1, SPINK6, TARS2, IGF2BP2, SPTBN5, ARHGAP21, TEAD3, SLC2A4RG, PSD3, NT5M, LAMA1, POU4F3, BICD2, NPNT, PPP2R1A, CAV1, SLC22A3, HMGA2, E2F7, SMC2, RNF185, SSBP2, DEPDC5, CCNA2, TWF2, PANX1, BAG3, SPACA1, PDE9A, PLA2G4D, NUFIP1, NFAM1, LMOD3, CAST, GLCE, SCEL, SLTM, DAXX, ZNF574, ATG4D, LHFPL6, CHSY3, BICD1, NRARP, TCEA3, ZNF771, PSEN2, CCR5, XK, KCTD4, CLDN4, SPON1, F2R, CLINT1, GJD2, NHP2, DHX32, CCNB1, TNFAIP2, ARG2, RNF2, MSX2, DRAM1, COMMD1, GRIK5, ACSL3, LMO4, TUBA1C, PARVB, TRIM44, GPR157, ADRA2A, TTC39A, VPS4B, FRMD4B, RPAIN, PCDH7, LRRC32, ARPC5, ENKUR, ERP44, MUCL1, RUBCN, PARP12, SYPL1, RAB6A, TRPC6, PRSS38, FDPS, MPHOSPH6, WNT3, BET1, LEMD2, TMEM115, TGFB3, MYC, IL6, MBD3, PGRMC2, CPVL, CDC42BPB, PROCR, ALDH7A1, ZBTB4, CARM1, KIAA0232, CAPN12, ZNF746, DIDO1, AZIN1, KCNH7, LSM4, CDC6, RPTOR, RCAN1, ZNF148, DBNDD1, KRT33B, EI24, OSTF1, FOXC1, IL15RA, TRAPPC3, RNF43, FOXN3, SEMA3A, PRSS8, SIN3A, AHCYL2, HTT, TRERF1, MINDY2, PTEN, ARHGAP29, ASCC2, SYMPK, STK40, GNE, ACTR3, SLC22A2, ZC3HAV1, VSIG1, EIF2B2, DAND5, USP25, IQGAP1, SUSD6, GLRB, SLC4A7, IRS2, ART3, SYN3, LIMA1, BAIAP2L1, PDE4DIP, P2RY6, TRIB1, MAEA, S100A6, TNFAIP3, ERCC1, EIF2AK1, ZNF436, NR3C1, NLRP10, SCTR, DCBLD2, MARCKS, RHOH, GPR150, TIMM50, TNS4, RAB2A, NIPBL, BFAR, NT5C2, ENTPD6, ZMYM1, S100A11, SH3KBP1, DSC1, ZBTB17, QPCT, EMP2, XYLT1, FARP2, JPT1, BFSP1, DAZL, COL4A2, DSG2, MYO3B, SERBP1, ARL2, RASSF9, MPHOSPH8, EPGN, NAGS, DNAJB12, TJP1, SOX7, SMU1, SASH1, RAB31, RAB4A, NFE2L3, SEMA3B, CDH26, SPOCK2, FNIP1, BTRC, CDH5, UBE2H, PDXK, SF3B1, FILIP1L, TLR2, EGR2, KDR, RHBDD2, ELL, ERAP1, KIF5B, KATNAL1, SPRED1, WNT2B, IPO8, USP40, OGDH, CLDN1, PRSS12, ITGA2, TCFL5, NR4A1, RDH14, WDR26, CHAF1A, B4GALT4, RUNX2, SGIP1, FBXO31, LRP5, GDF7, PNPLA4, ADARB1, RNF213, XPO1, UBAP2, SOD2, TSPAN5, SF3A3, HUWE1, GTF2H1, NTAQ1, GAB1, TMTC3, ST13, WDR47, CELSR2, POLR3GL, HTRA1, SMYD3, RPS6KA2, ADAMTSL5, PNOC, HLCS, FGG, FBLN1, DNAJC15, FAM20A, SIAH1, ARHGAP18, NUBPL, HGFAC, ZNF469, PYHIN1, PC, PITPNA, ALKBH8, TOP1, ULK4, RASGRF1, CSTA, CBL, SPRY1, MAPKAPK2, LSM3, ACYP2, TMEM205, GTPBP1, PLK4, PRPF18, COL12A1, TBXAS1, CDC42SE2, VPS53, LAD1, OMG, OR10AD1, SPOCK3, MYL12A, CORO1C, DUSP8, SLC16A2, PAG1, ALPK2, STXBP1, MRPL15, CCL20, CTXN3, IER3, ZAN, NCALD, ARPC5L, USP48, TBCE, SDCCAG8, DUSP22, DNAJB11, HPGD, CHST3, BSN, TSC22D1, MIDN, MED29, DVL1, SLC25A31, DNMBP, PARP15, NRXN3, PIGV, GMPR, C1QTNF12, KRT15, KCNK15, ADGRG7, HES2, STAMBP, ADCY7, SERPINB1, SLC27A1, PTPRB, CDKAL1, SH3BP5, YIPF4, CTNNBIP1, RNF39, HIF3A, OSBPL5, PRNP, PSMD9, VDAC3, UCHL5, TNFRSF10A, GFPT1, NDUFB9, LIMS1, BRWD1, SIK2, DDX47, S100A2, STXBP6, POU2F1, VSIG8, ZNF648, CSTB, TNFRSF21, YAP1, HSD17B6, BMP8B, STAC, GRHL2, EYA2, LMNB2, GLYAT, SHROOM2, SPTLC2, KCNQ5, LIPC, SCP2, ILKAP, CHST7, LRRTM3, XCL2, DTNA, H1-2, BICDL1, PLCG1, DHX8, KLF5, CTNNB1, INPP5B, UMPS, PIGL, SORD, SLC4A1AP, TMED3, B3GNT5, SYK, BCAR3, SLC38A1, CIAO3, DCPS, ABLIM2, PAFAH1B1, ZNF589, MAP2K6, ZNF212, PSME4, N4BP1, STK11, DRD1, RANBP9, GFM2, ZBTB43, STK38L, GTF3C2, ARHGAP25, MACF1, IER2, TACSTD2, PRSS23, ATP4A, TAS2R41, ST3GAL6, PPP3CA, HAS2, NUMBL, STRN, SLC6A2, CDS1, MTMR10, CGA, LGALS4, MAP3K9, PIK3C2B, GNAI1, TNFAIP1, PGLS, GUCY2D, TWSG1, STT3B, IFI27L1, NYX, B3GALNT2, AGAP3, DNAJB2, CAMK1, TMEM68, SRRM1, CDR2L, SH3GL2, SULT1B1, CRLF3, TFDP2, ZNF365, AIM2, GAL, MAGEF1, GSTO1, KRT8, ANGPTL4, GPR156, ACY3, CCL28, PPP1R14C, TEX14, GREM1, CLDN23, OGN, SMOX, TIMP2, LYRM4, KCNJ15, SLC9A2, UBE2J2, ATG5, HSPA9, HLA-DOB, LRRN3, SNRPC, DYM, GFRA1, RCSD1, SSH2, TRAF3IP2, SQOR, MED13L, AKAP12, DUSP4, EEF2K, PALB2, SNAPC5, RALA, WBP2, WDR43, HTR7, NCOA7, PEBP1, MTSS1, SIK3, PMAIP1, TRAM2, KCNC1, GPR153, IL33, DBT, SCAPER, VWA5A, ATP10D, TRMU, OR5K1, EFHC2, ATXN7L3, MMP14, OTUD4, CARHSP1, RPS15, RGS12, SH3TC1, PPP4R3B, FGFBP1, PALM2AKAP2, DHRS7, TTLL4, KIRREL1, FOXK1, RTN4IP1, EIF3D, WNT10A, ZNF675, CCND3, PSTPIP2, ITGBL1, CLASP2, OR10V1, ACP3, SERTAD2, PIKFYVE, MRPS16, ATP12A, ELF1, SMURF2, CWF19L2, MRC2, UHRF2, NMNAT3, LRRK1, PTPN3, MED4, ANKRD55, RNF180, USP28, MTPN, SULT1E1, DPEP2, ZNF552, RHOBTB3, GAPVD1, WNT16, SLC20A1, NR2E3, F3, AOX1, RASSF2, RPL22L1, NRM, TOMM40, CCM2, PPP2R1B, BANP, HSPA4L, MAPKAPK3, KCNJ2, CPT1C, SLC1A2, KIF9, NUDT3, MEGF9, AAK1, AKR1B10, TMED5, KIF16B, GUCA1A, DNAJC9, PJA2, MRGPRX2, HMGB1, TSPAN15, MCFD2, WASF2, VAMP8, AGRN, TMEM160, TUSC3, HERC1, ARF6, SRGN, ZNF573, LDB2, PSMB4, THSD1, SETD3, FURIN, AGAP1, CPD, YTHDC1, MAFF, MUC13, ADSS1, GALNT1, EXT1, LSM8, UNC5CL, GPIHBP1, KRT39, SACK1A, RBX1, PKN2, PDGFD, HACD3, KPNA1, FBXL20, IGFBP4, CUL2, AJAP1, HIGD1A, TAF1B, RCBTB2, TIMP3, ENOSF1, TSEN2, SH3RF1, PTPRH, FGFR2, MGAT5, SNCA, MOCS1, RNF19B, SCAND1, CSNK1D, SSH1, DIPK1A, OTULINL, HMMR, ATP8B1, HELB, BCHE, MANSC1, AEBP2, ACTL7B, SIRPD, RAB27A, FOS, TARS1, PSEN1, FZD7, MAPKAP1, SUSD2, STAM, COL5A2, RIC3, TCEAL1, CCN2, PDCD6IP, SP6, INSIG2, ACVR1C, CYTH1, ZMYM5, ETV1, PTGFRN, PPP1R3C, IGFBP3, CPA3, ARID5B, OLFML3, RNF216, ASAH2, CCNDBP1, MUC12, FAM184A, CTDSP2, CLCA2, FOXA1, FZD5, CD70, DDX52, HSD17B1, FRMD4A, STX6, PLPPR1, CENPE, TNC, CD36, WEE1, YY1, SETD1A, LARP4, SLC5A12, STARD4, GCNT3, COL22A1, TMEM100, HEBP2, CPEB3, CRTAM, SULF2, DAG1, MGAT4A, PHGDH, UGT8, RAG2, ERGIC1, LRCH3, AIFM1, SPINT1, CAMTA1, FAM89A, DGKZ, LRRC17, PLPPR2, SMARCA2, DENND2B, GNG2, SMAD4, PLXDC2, BAALC, ALDH1L1, GRHPR, ADAM17, RAB3GAP1, CIT, PITPNC1, LRRC8D, RAMP1, MARCO, MAST3, SFN, SPMAP2, COL8A1, NR6A1, LHFPL2, MAN1A1, SLC25A4, PCGF3, FBXO28, SLCO4A1, PRKAB2, DEPDC1B, SUMO2, NDUFB7, P2RY1, C9, MMP20, CNTN6, MAP3K5, RAPGEF1, CNTF, PDE4D, UBE2N, CDH24, NTRK1, MRPL48, ZNF366, FBXL2, CLDN14, CDC42EP1, IL21R, TUT4, CSF2, OSMR, PANK1, CEP70, RPS6, SH3GL1, ACADS, TIAM2, TIPIN, SEC23B, CCL24, PLCH1, PPA1, FGF9, RAB8A, FAT4, CTSZ, PADI2, NAP1L5, SYTL2, PTPRD, SLC2A1, TAX1BP3, HEMK2, OR2V2, RFFL, MAP1B, VPS13D, ZNF644, ZNF517, VHL, SULT1A1, ACTR3B, BCL6, TADA2A, MAGI1, ADAMTS6, ADH7, NUP93, SNRPE, KIFAP3, GRAMD1C, EFHD1, PSMB7, TRAFD1, THBS2, TPST2, LRRC20, TSPAN2, SALL1, PKP1, GPNMB, RBM7, GIT2, LAMB4, ITSN1, MSRA, CSF1R, ZNF79, AHNAK2, PHACTR4, PLEKHM2, FAT2, ENTPD7, AP1S2, HK2, ARID2, SEMA6D, CLNS1A, ZNF114, SLC19A1, PLAUR, ELK3, PYGM, BCAT2, ADAMTS8, ZSWIM6, EPM2AIP1, CHGB, SPTAN1, CALML4, WIF1, CAVIN2, SECTM1, CAMK2B, PLLP, PSMG3, FZD1, HEATR1, CSNK1A1, DNM3, LIMK2, CORO6, FGD4, RORA, VPS13A, CAPRIN2, RAB12, VDR, FAT1, CYP4A22, REL, FLRT3, RALBP1, ATXN2, USP9X, CDC42BPA, LGR6, KIF14, TP73, VEGFA, CEP192, FSD1L, AKAP8, COL13A1, YWHAG, MYH3, NTM, FAM3A, IFNB1, ANKRD28, PSRC1, FADS1, BNC1, TACC2, OSGIN1, FEM1A, CDADC1, MAPRE2, COL4A1, MRPL33, TPBG, CCNH, EYA3, RSL24D1, OSBPL3, XCL1, GAPDH, SLC25A3, POP1, P2RX7, ICE2, TLE3, CHCHD3, MCF2L2, CHD1L, XRCC5, FOSL2, SUPT16H, BAZ2B, RALGAPA2, ZSCAN22, RAD23B, GPLD1, CUL9, MRPL23, TULP4, TIPARP, DHX30, ZNRF2, ATP6V1G1, GGT1, RELN, TMEFF2, AP3B1, ACACB, MBOAT2, DUSP5, CCT5, KBTBD4, RTN4RL1, OIT3, ANK1, MAOA, STK17A, FRMPD4, TNFRSF19, TMEM158, DENND5A, CAMK2G, SLC5A1, LDLRAP1, HMHB1, MED15, DEF6, DEGS1, NGF, AQP9, CCDC88B, DAP3, PLS1, HIVEP2, ACACA, CPA2, SPP2, TBC1D9, CALML5, CDH20, UBE2R2, SLC7A13, MTUS1, PHC3, GPI, NTN4, MCCC1, CCAR1, FEZ1, MAP3K13, PPP1R13B, RNF4, ZP4, UGCG, ARFGAP3, LRP8, OLA1, PAPPA, RDX, PKIB, STK39, GJB1, CHD4, OSBP2, CYB5R4, APLP2, SLC44A2, GALC, PRLHR, CYB561, CD300C, HEY1, PDC, TBC1D8, ZNF44, STAC3, IL23R, MME, CEP72, DEK, CPT2, GTF3C4, SPINK9, SLAMF7, SNX27, GRAP2, USP43, TMPRSS12, APLNR, POLDIP3, MANBA, URB1, BTBD2, KLF4, TTLL5, TBX4, ZNF782, CD200, ZNF430, WNK1, RCN3, STC2, GOLGA8B, UBE4B, SYNE1, PPP4R1, HAS3, GCLC, SAMD4A, RALGPS1, EMP3, KCNB1, UBR5, IRF2, RPS6KL1, CXCR1, CHERP, CCDC86, NCKIPSD, EIF3A, APP, SLC27A2, CDC50B, PURB, PDE7A, CTSC, EMP1, MTF2, SPOPL, CNTN1, MTBP, ESF1, EPHA5, ZNF398, ASB2, TBX19, PLCZ1, MAPK13, PPP1CB, SMS, TTLL1, ADAM12, EEF1A1, PARS2, UBE2V1, FGF18, RXRA, USP31, LMNA, NUDCD3, CYP51A1, PHOX2B, VAV2, SLC7A1, AGPAT4, MORC3, DUSP7, MCTP1, ZNF282, FSTL1, SH2D6, PTHLH, ADK, PTPN13, PHTF2, CRY1, TRAK1, ZBTB38, ACOT7, PRMT3, ZNF672, DAAM1, F2RL1, CHIT1, MYT1L, TBKBP1, TRPC4AP, KCNC2, NFX1, C8B, HLA-E, ALG10, GNB4, TASP1, OLFM2, CDK7, NAGLU, ATP9A, PDE1C, CREB5, SLF2, FGD6, CPAP, GRIA1, FIGN, FBXW11, PPP1R14A, DCAKD, PSKH2, ZC3H7B, GAS7, CMIP, TCF7L2, AMN, EEF2, MBNL1, MYO18A, PDLIM1, STK10, RBMS3, CBFA2T3, CYP7B1, DHRS13, CHGA, CAP1, TRAF3, APPL2, SH3GLB1, NACA, SORBS2, ARFGEF1, HERC5, SLC43A3, PRR5, GDF15, SPDEF, GALNT17, STH, MOCS3, ACOD1, HS3ST4, MGAM, ERBB2, PHTF1, UBQLN2, SAR1A, TMOD3, AKR1C3, PTPRK, SERINC3, SLC27A5, UBIAD1, SFXN3, ITLN2, MORF4L1, RPLP1, HDAC7, PROM2, IRS4, PCSK1, SCHIP1, UBA1, KIF2A, BAGE, NDUFS4, FLNB, PARD3, TTC28, PRCP, P4HA2, ITPR2, HSPBAP1, ARHGAP1, TMTC2, MAP3K7, SPG11, RALB, EML1, CENPA, PLXNB3, AACS, SYT5, CAMK2A, GUCA1C, MNT, TRPV2, GTF2IRD1, NOP53, PAK2, KRT23, RGS9, AKR1B1, SORCS3, NUAK2, TBC1D10A, CD180, PDLIM4, UXS1, AURKB, STK38, HAP1, CXCL5, INPP5F, IL7, VHLL, KCTD10, WWTR1, YWHAZ, IQGAP2, TRPV4, DOCK8, TLE5, IL24, KIAA1217, FABP5, RPS4Y1, ZNF524, GOLGB1, MYBL2, CAPZB, RGS2, RAP1GDS1, ABI1, DNAJC5, EHMT1, ITGB1, RAPGEF3, SEC23A, PTPRE, ARC, SOCS1, DNAJC7, ODC1, RPIA, ALDH2, EIF5, SLC4A8, NYNRIN, NSMCE2, DNMT3A, STEAP3, GFOD1, HIVEP3, UTY, GALNT3, CPA5, EXPH5, KIF21B, HHIP, CAMK1D, YWHAQ, DDX42, EGLN3, TFAP4, TMED10, SH3GL3, F11R, PHKA2, ZC3H4, NPSR1, FRYL, TM2D2, HPCAL1, CALM1, KATNB1, ZFP36, THRAP3, DENND11, CACNG4, PEX26, CDKN1A, CLDND1, GNLY, ARHGAP6, HSD17B2, PPP4R4, ARRDC4, GPR87, ARPP19, SFMBT1, EGR3, DPYSL2, IL22, PSG1, SEC24A, PPFIBP1, CD151, PGAM1, AGTR2, CA2, NANOG, MYO1B, ABTB3, RPS21, BACE2, RGMA, NFAT5, SIPA1L1, RCN2, PPARGC1B, KCNN2, TRPM7, LRIG1, ANXA10, S100P, EXOSC7, MIPOL1, TOLLIP, ATXN1, WFDC12, MMP3, MATN2, CCR7, YRDC, ANKRD39, PARD6B, SLC16A4, PAQR8, PTPRM, QTGAL, GLMN, MRPS35, RPGRIP1, PAPSS2, SOD1, OPA3, CDK5RAP2, ST6GAL1, PRG4, EGF, ADGRG1, AKAP1, SPRY4, ESR1, FBXW8, EPB42, TLE2, CDC20, SLC38A2, FMNL1, SH3BP4, UBE2Q2, TSHZ2, LRBA, ETF1, APOBEC4, FZR1, MBD4, IL1RAP, ICOSLG, EIF3M, KRT33A, DSN1, DHRS1, FLRT1, PSPH, SLC6A11, NEDD9, PRKCE, OTUD7B, CD28, CNOT12, SAV1, CSNK1G3, ZDHHC3, IL4R, ACVR1B, RSBN1L, BAK1, FJX1, PLIN2, PELI3, FHIT, SPIN1, TMEM106C, FCHO2, HRG, XRCC2, KLHDC4, TMEM200B, ZNF57, EBNA1BP2, ZNF532, ZNF705A, YWHAE, ETV3, SPIRE1, MDN1, ISYNA1, MAP4K1, ZXDA, KEAP1, SETD2, PARK7, NDUFV2, HNRNPA1L2, NFKBIA, DUSP10, RAD9B, NIT2, BRD4, CDC7, IL20RA, PRPS2, ARPC1B, LIPM, TAC3, ATXN7, SRMS, TPCN2, LDLR, STRN4, NEGR1, MAF, FGF3, MDM4, ARHGAP12, ZC3H3, UQCRC1, CTR9, PHF21A, LEP, KIT, PRMT1, BMAL1, TMBIM6, RASA2, CHN2, SLC2A8, DOK1, RND1, KRAS, CAPN13, RSAD1, SPOCK1, MTHFD1L, RCN1, RPL24, RBCK1, ZNF254, OR11H4, ACO1, HSPB8, PEDS1, PTGS2, WNT2, IDI2, FGF1, CCL16, SEMA3C, EVL, DENND2D, GTPBP8, RPS6KA5, RAB18, RHOV, ZMIZ2, NGLY1, RCC2, RAP2B, GMCL1, TCN1, RAB24, SLC22A11, NUDT5, QSOX2, GRIP1, FGD3, CDK5RAP3, GPRC5C, UBB, EFHD2, ZNF18, JAK1, VDAC1, POLB, SRI, DERA, ST3GAL5, ZFYVE19, PWWP3B, FGF2, PIN4, STAT3, NEU3, FGD1, B3GNT2, GAS1, ZNF652, NRF1, GATAD2A, CD58, LDB1, DVL3, FABP4, HERC3, PLXND1, TLE1, SLC1A7, ZHX3, BMP7, FNDC3A, CDCA2, FADD, MOAP1, NFIB, CHEK2, GSR, CHRM1, PARM1, TTC13, DHX15, ZNF280D, FAM13A, TBC1D2, TAF1A, PSMD4, UBP1, ZNF516, DDIT4, SERPINE1, PDE3A, NEK6, SKAP1, LAX1, CHD5, SHB, TNRC6C, IGF1R, MTERF1, NT5DC2, RNF24, WWC2, KCNK10, CTCF, XIAP, GLOD4, ZNF582, FAM20C, NOBOX, CEBPZ, GNG8, WDR1, KRT7, PTPRC, NFASC, TRIP13, TKT, OR2K2, NES, SLC25A18, SH2D1B, UBE2E1, ZMAT3, HOMER2, VCF2, LMO7, PSD4, LRIT3, UBE2I, MFN2, TRIM16, TNFSF11, LAMA2, SSPN, LGALS7, MTA2, FEZ2, IRF6, GTF2H5, ZBTB16, CLIP4, CILK1, CAMK2N1, SEC63, ATOX1, IKZF3, NUP205, COL16A1, TBC1D16, EGFL7, CRYBA1, CDC73, CARD10, COPS8, ME2, ACD, ASPN, FASLG, SOX21, LTA4H, LYN, IER5L, NEK2, CABLES1, PTAFR, PRRT1, PLEK2, LRRC4C, CNN2, SNX11, DUSP16, HMCN1, SIAH2, EPHA2, CCNJ, CNGB1, SYNJ1, CPSF4, CRKL, TNFAIP8, SFXN5, TXK, PRODH, BMP6, TGFBI, ATF7, DLG2, ARID1B, PTBP2, MTMR11, SLC39A13, TNFSF10, NKX1-2, SP3, CDC42EP4, LRCH1, KRT20, IBTK, MYH9, CMTM4, HSPB3, LSM14A, REEP5, RRP1B, COG7, SLC10A1, SCARA3, GUCY1A2, ATP2C1, EGFR, NPB, PRPF40A, DNAH5, DLG1, GK5, RIN1, USP6NL, CREB3L1, IL36R, CNOT2, IRF1, MED30, GNAT3, TMCC3, PUM3, ELP4, IFIT3, USP53, PTK2, CASQ2, ARMC8, PTPA, PLD1, CXCL13, SH3YL1, PI4K2A, CKAP5, ETV5, SLC8A1, CFDP1, PITRM1, HGSNAT, SSR1, GYPA, MED13, DHRS11, PRKG1, PDLIM2, MPP4, SRP9, SMAD7, IQSEC1, CYSLTR2, ANXA5, UPP1, TCP11, TMEM94, CACNA1E, KLF3, EIF4A3, KRT14, MBP, DAD1, SLC7A14, WTAP, LRRTM2, WDTC1, PLAGL2, ALKBH1, ABCC2, CNGA3, KLF15, RIPOR2, PTPRS, KLHL28, CAPG, LMTK2, FERMT2, SLC16A7, BDNF, CEP68, ST8SIA6, LYPD6, NHLH2, ZIC3, SNX33, CISH, MLF2, ARHGEF1, ANKRD30A, PLAAT4, TRIO, SPPL2A, STAU2, GSTCD, INPP4B, TGFBR2, CD22, TBC1D5, CNOT6, PEX10, HJV, CDK8, OR10S1

Column: ncomms14744-s13.xlsx-Intersections_with_screen_hits-Unnamed_10
Caption: Supplementary Data 12Intersection of list of genes associated with human epidermal stem cell- and terminal differentiation-specific enhancers and the lists of screen gene target hits
Genes (156): TACC2, PARD3, SEC62, APOBEC4, KRT6B, SPINK2, FARP2, FBXO38, ANKRD13D, OVCH1, UBE2V1, OSTF1, IQCK, INPP4B, THRAP3, LMO7, RGS10, OGG1, MFHAS1, PITPNA, RPN2, B3GNT5, AEBP2, DNMT3A, SIAH2, RNF24, IRF2, PSMA1, FGF21, MGP, CMTM6, RCE1, HTT, TMEM115, CASC3, THY1, PPA1, SH3BP5, SMARCA2, SSR1, CYP7B1, CDR2L, NFE2L3, MED15, NR6A1, DAD1, TMED10, GABRR2, H1-0, FGF1, MGAT3, DTNBP1, ZNF480, SAMD1, CCNL1, PGRMC2, SPON1, GGA3, TTYH1, LCOR, KCMF1, BCLAF1, EPN2, SPTBN5, SLAMF7, MCFD2, EPC2, NFATC3, S100A9, PARP15, MED4, FLT3LG, PTPRM, ZBTB35, PRDX6, TIPARP, DENND11, ANK1, CHIT1, ATP12A, NHLH2, PLS1, TCN1, PNN, XYLT1, DDX52, CYRIA, EIF1B, NTM, ZC3H7B, RNF2, DRG1, RORA, KLF5, F3, CLINT1, RAD23B, RPL15, SLC19A3, MGAT4A, NYNRIN, TRMT11, SSU72, PLEKHG1, MTHFD1L, NCALD, CIDEA, MAP3K7, PIWIL3, GATAD2B, TTLL3, SOD2, LRRC17, ZNF48, TRAK1, RREB1, RABIF, CARMIL1, VDAC1, RYBP, DGKD, ABTB3, PROCR, PLA2G4D, DUSP8, GJA3, ADCY9, ZFP1, EPB41L2, SAMM50, EYA2, RPS3, WDR26, SH3GLB1, MARCO, TCF7L2, ZNF366, MBD4, CD5, FAH, UBAP2, SFT2D2, MAP3K9, VPS18, IDE, FOXN3, MYB, GPI, RUNX2, SH2D4A, SMARCD2, NAPG, FBLN1, CPO, GPC1, KIF5B

Column: ncomms14744-s13.xlsx-Intersections_with_screen_hits-Unnamed_12
Caption: Supplementary Data 12Intersection of list of genes associated with human epidermal stem cell- and terminal differentiation-specific enhancers and the lists of screen gene target hits
Genes (406): EEF1D, NUMBL, AEBP2, BAIAP2L1, EYA2, GPR156, CYP51A1, IL21R, TMTC3, ZMIZ2, MAP3K13, SLC9A7, ATP8B1, CTNNB1, NFKBIB, OGDH, TARS2, CLDN1, ZMYM1, ELOB, NSMCE2, THRAP3, AKAP12, SPIRE1, CXCL13, GDF15, IL4R, ZXDA, SEMA3A, MAFF, MADD, PDXK, RCC2, TRIP13, HSD17B1, SEC63, CCNL1, GRIA1, HDAC1, SACK1A, EPHA2, ABCB8, DHX15, LRRC8D, GRAMD1C, MED15, RAPGEF3, PLAAT4, STAT6, CPVL, STRN, ISG20, ART3, TFDP2, YWHAG, CRKL, DNAJB11, EEF1A1, CROCC, ZNF746, RHOH, TREX1, GAPDH, HGS, TMOD3, CHAF1A, RHOV, OPA3, BDP1, LCOR, DLG2, TRAP1, SNRPE, SAMD4A, FAM20A, PLEKHM2, ALPK2, SULF2, KLHDC4, EGR3, DUSP8, KLF5, IL7, CYTH1, MINDY2, GJD2, TBC1D8, PLD1, MRGPRX2, KRT7, ONECUT3, ZNF516, IL17RC, GPR153, ESR1, PKN2, FNBP4, DEPDC5, FAT1, HJV, SFN, MAGEF1, ZNF577, IER5L, CCNY, TP53BP2, MAP4K2, ACTL7B, E2F7, CCN6, MCFD2, SLC25A20, ZC3H4, GTF2F2, LEP, CDC42BPB, TRAPPC3, YWHAZ, ING4, LMNA, YWHAE, PSD3, GNLY, UBE2J2, MRPL53, STK40, PHYHIP, SLC38A2, NARF, TLR6, OSMR, CLCA2, MED16, SMURF2, ZIC3, SLC20A1, DHRS11, PSEN1, NUDCD3, NR3C1, CDC42EP1, GFPT1, SENP2, ZNF517, PHF21A, CHST3, PTPRH, ZNF575, TELO2, CMIP, CRTAM, PPP1R14B, DUSP7, IFIT3, CACNG4, UBE2R2, UPP1, WDR47, NRAS, CANX, KLF3, ZSWIM6, KRT6B, ZBTB38, PC, ANGPTL4, BAGE, PPP1CB, TACC2, CARM1, SNRPC, PHACTR4, CALM1, ZNF589, MARCO, SMAD7, NDUFV2, IRS4, IL1RAP, UXS1, PROCR, CTR9, DSN1, SSU72, ZC3H7B, TMEM160, ARRDC4, ALG10, RIN1, CDR2L, CAPZB, CASC3, TRAF3, DRG1, USP19, USP53, TANK, DAD1, CAMTA1, CORO6, MED29, TMED10, PTPRM, AP2S1, N4BP2, FADD, TLE1, TAF1B, FZD7, TEAD3, NUTF2, MBP, EBNA1BP2, SEMA3C, LTA4H, PGRMC2, NUAK2, YIPF4, GCNT3, DNAJB2, HMGA2, IER3, KEAP1, ARHGAP18, SCAND1, PKP1, CDC42BPA, ZNF300, TIAM2, ZNF48, CHSY3, SP3, BCAR3, PDE3A, CDC20, TRIB1, CPEB3, PRKCE, MED13, CD200, ZNF469, KRT8, ACY1, SERPINE1, NHP2, ASB2, AZIN1, XYLT1, FEM1A, TEX14, FNDC3A, AGGF1, FZR1, SH3RF1, RABIF, YAP1, SERPINA3, DUSP5, POLR3GL, DCAKD, CAMK2G, TGFBR2, PI4K2A, PIGV, SIRAL2, TGFBI, N4BP1, LAMB2, RAP2B, KCMF1, NDUFS2, KLHDC10, BICD2, F11R, AHNAK2, LMTK2, PNPLA2, LIMK2, ZNF212, PAQR8, KIAA1217, TTC39A, RREB1, FAM184A, MORC3, UBE2H, TIMP2, MAGI1, TBC1D13, EGLN3, MRPL11, OR10S1, CD22, USP40, CDC50B, SLC5A12, TULP4, LGR6, PDGFD, NR2E3, SHB, POLR1E, TCP11, GSDME, PDE4DIP, MRPL48, SORBS2, GSPT1, PCGF3, RASL11B, RAP1GDS1, F2RL1, DOK7, SPINK6, CD28, WEE1, OSBP2, LGALS7, SPG7, MAPKAP1, CCNH, RBM34, RASA2, MNT, BAG3, PCSK1, SH3GL3, S100A2, TNK1, PALB2, MRPL33, JAK1, MAPKAPK2, EEF2K, EGFR, NUBP1, DNMBP, ATG5, FOS, NUBPL, EIF4A1, EIF2B2, GALC, TRPC4AP, EI24, CASP9, KPNA1, MYH9, MAP3K9, PTPA, RALBP1, UBAP2, OSGIN1, DDIT4, PTHLH, LSM3, MCF2L2, TLE5, TBC1D9, DHX8, TTLL4, FBLN1, EML1, KRT14, RASGRF1, ARHGAP1, DERA, XPO1, TRIP6, GTPBP8, OLFML3, DAG1, UMPS, CASQ2, TFAP4, LIPC, IRF2, CXXC5, NDUFS5, NLRP1, CPT2, VCF2, PLXND1, MAP1B, ANXA10, PPP4R1, CDKAL1, ATP10D, SPAG5, DDX52, WNT2, ACACA, MTHFD1L, CDADC1, ELF1, TSPAN15, PITPNC1, MAGEB2, NRARP, ACOT7, IER2, DEGS1, SCARA3, INTS1, PIGP, CRLF3

Column: ncomms14744-s13.xlsx-Intersections_with_screen_hits-Unnamed_16
Caption: Supplementary Data 12Intersection of list of genes associated with human epidermal stem cell- and terminal differentiation-specific enhancers and the lists of screen gene target hits
Genes (93): HEATR1, BCAR3, ADGRF1, TBC1D8, OGN, MTF2, LSM4, NHP2, SCARA3, UBAP2, EIF4A3, RPS21, USP31, SPIRE1, SCEL, NEGR1, CSTB, YWHAE, HEATR3, PITPNA, RSL24D1, IGF2BP2, CYB5D2, RFFL, EIF3D, NYNRIN, EIF3M, AGRN, MLF2, N4BP1, CEP68, NFE2L3, MDN1, CEP192, SMC2, SIAH2, RPS6, DENND2D, LSM3, SNRPC, RPLP1, GOLGA8B, ENKUR, TPCN2, YAP1, KCMF1, DSC1, ANKRD55, TMBIM6, MORF4L1, RASA2, YTHDC1, RPL24, ZNF212, TCP10L, WBP2, PRSS38, DEF6, TASP1, NRARP, SLC4A1AP, TRMU, TPST2, ZC3HAV1, ILKAP, PPP4R4, RAPGEF3, PRG4, MRPL1, WDR43, FAM13A, ETF1, EGFL7, HS3ST4, SNRPE, PSG1, SETD2, SSR1, ALG10, EIF2B2, DVL1, ZNF771, LRRC20, PSD4, NUFIP1, MED30, SRGN, ZNF469, CHERP, ZNF57, MYO3B, GAPDH, OSTF1

Column: ncomms14744-s13.xlsx-Intersections_with_screen_hits-Unnamed_17
Caption: Supplementary Data 12Intersection of list of genes associated with human epidermal stem cell- and terminal differentiation-specific enhancers and the lists of screen gene target hits
Genes (15): UBAP2, SIAH2, SAMD1, SSR1, RCE1, OSTF1, TTYH1, PITPNA, CYRIA, RPL15, NYNRIN, FGF21, RPS3, KCMF1, NFE2L3

Column: ncomms14744-s13.xlsx-Intersections_with_screen_hits-Unnamed_18
Caption: Supplementary Data 12Intersection of list of genes associated with human epidermal stem cell- and terminal differentiation-specific enhancers and the lists of screen gene target hits
Genes (26): SNRPC, YAP1, ALG10, BCAR3, NARF, SCARA3, NRARP, MED16, CASP9, SPIRE1, RASA2, ZNF577, EIF2B2, YWHAE, UBAP2, TBC1D8, GAPDH, SNRPE, ZNF469, NDUFS5, ZNF212, NHP2, RAPGEF3, KCMF1, N4BP1, LSM3

Column: ncomms14744-s11.xlsx-Candidate_YAP_regulators-Supplementary_Dataset_10
Caption: Supplementary Data 10List of candidate YAP regulators selected for small-scale siRNA screen
Genes (8): NYNRIN, DVL1, SRGAP2, AMOTL2, CRTC2, ENY2, KCMF1, WBP2

Column: ncomms14744-s6.xlsx-MGSig_cannonical_pathways_FC_0-Unnamed_1; ncomms14744-s6.xlsx-MGSig_GO-BP_MF_FC_0-Unnamed_1
Caption: Supplementary Data 5SCC13 analysis using both gene set enrichment analysis MGSig Database and PANTHER
Genes (260): LY75, TNFSF11, SPSB4, EMP3, OR5AU1, DVL3, IGSF1, SLC12A6, C2CD2L, TBP, ZNF761, POR, DTX4, PPFIBP1, GPR150, PAIP2, BAALC, CLRN1, PARM1, LTA4H, TCP10L, ST3GAL6, MSH3, CLEC4D, RBPJL, DNAJA2, SP2, CACNA1E, OR10S1, SERTAD4, HYAL4, COL11A1, ART3, TUBB8, CISD2, MYO1B, MAGEC3, CROCC, ACTR8, DUSP29, ASXL2, REEP1, TMPRSS11B, DND1, PPP2CA, PLCZ1, PHACTR4, ATRAID, OR6A2, GFM2, TAF6, CRYGC, HLA-DPA1, ZEB2, RAD51D, FBXW12, CYB5R2, APLNR, ZNF625, NICN1, CENPH, SEMA4A, KLK13, TMEM115, PIANP, ANKRD6, CNTN1, PRSS23, KRT33B, VAT1, ZFP14, CALB1, TMEM121, MAP3K15, TMA7, CYSLTR2, STX17, CNTRL, STARD3, FAM117B, OMG, SORCS3, KRT82, HAS2, CRY1, RASL12, CCSAP, CEP15, ATG5, PTF1A, COL4A1, TUBB4A, TBC1D3, CTDSP2, ZNF576, FMNL3, KCNF1, PLA2G4A, VMA21, AGPAT1, LAMB1, TNKS, CBX1, TP73, TUBB2B, PDC, ZNF549, PPIP5K2, OR7C2, UBE2H, CAMK1, CMSS1, TCP11, PARD6B, CMKLR2, RRN3, NDN, FLRT3, PTP4A3, OR4N5, KISS1R, PRLHR, F11R, GPRC5C, EFHC2, SETD4, OR5B12, LRRK1, GPR82, CCR7, KCNK13, GAS7, SPAG8, PTPRS, GIGYF2, PRKG1, IFI30, HELB, HJV, CDIPT, MAGEF1, GCG, ZBTB12, CASQ2, RB1, IFNAR2, GCLC, SSTR1, TTC19, ARID3A, CRISPLD1, CERKL, LAD1, TFCP2, NKX2-5, SLC10A4, MSC, GHRHR, PLK3, LYL1, FFAR3, LTB, BTN2A2, PRMT2IP, MAN2B1, PRG4, SIRT1, FAAP20, CABLES1, CXCR5, NDUFB6, TMUB2, UPB1, ATCAY, NKG7, INPP5J, PAPPA, ASMTL, SUN2, ACY1, ZDHHC3, TEX15, PGM5, EREG, OR8U3, ATP6V0E2, RANBP17, C17orf58, UCHL3, STK11, DVL1, CEACAM19, ATP5IF1, CRIPT, OR4C3, SLC20A1, EXPH5, MAN1A1, SCGB1D2, NRARP, ARGFX, GLIPR1, RGS10, CASP9, TSR1, FFAR4, ADHFE1, ZNF675, GC, SIRT7, PPY, PAQR7, POU5F1, MIMS1, CCL16, DGCR6L, DLX5, SPRR1A, ARF6, LCMT1, GTF3C2, TAS2R46, S1PR2, KRT7, UBE2F, COXFA4, CBL, IFNA13, DENND2B, BMP8B, GOLPH3, CTHRC1, PTPRN2, HIGD1A, ZBTB25, IBTK, MYPOP, PLA2G5, HAMP, IDS, AGR2, ARSB, TBC1D9, MAPKAPK3, HVCN1, HTR1E, TPCN2, HUS1B, CNGA4, OR1L3, ZNF548, FABP6, NPY1R, TBKBP1, DAAM2, GINM1, RASGRP4, PRR5, EPHB6, HPCA

Column: ncomms14744-s10.xlsx-Hippo_network_interactome-Hippo_network_interactome_gene_list
Caption: Supplementary Data 9Intersection of Hippo network interactome with lists of screen gene target hits
Genes (498): NUMA1, PDLIM7, SORBS2, HNRNPU, BASP1, ABLIM1, RASSF3, GIGYF1, RAB11FIP2, SCLT1, RRP1B, TANC2, SCOC, CEP170B, NAF1, STRN, EIF4E2, NOTCH1, CNTROB, SFN, ARHGEF2, AKAP8L, MARK1, A2ML1, CCP110, YWHAB, MLLT3, PARD6B, CEP85, CPEB4, RPGRIP1L, FRMD6, AMER1, CTNNB1, PARD3, DENND4A, LRCH1, CCN2, CWC27, GAPVD1, SHOC2, MAP1B, DPF2, TSC2, MOB1A, NEK2, PIK3C2A, HYOU1, KIF1C, SNX5, PTPN14, RICTOR, FOXM1, MSH6, STK26, CYLD, AJUBA, PFDN2, KIF1B, PSMD9, TPD52L1, ANXA1, TRAPPC9, ALDH3A2, YWHAZ, LLGL1, PPM1H, MARK2, TCHP, RAB35, NUDC, SRGAP2, RTKN, LYAR, TMOD3, AP1B1, SKP2, MTCL1, DOCK8, DHX15, PTEN, NCKAP5L, NEDD4, SH3RF1, BLTP3B, KIAA0930, DDX17, MOB1B, PNMA2, PIBF1, DPCD, TOX4, GGCT, RASSF6, KANK1, TTC1, SGPL1, SNTB2, NF2, USP8, FAT4, NUP50, CPSF4, R3HDM1, TBX5, ANAPC1, SH3RF3, RCN2, TAF2, MCM7, GFOD1, YWHAQ, NIN, PTOV1, LIN7B, TEAD4, TBC1D22B, PPP1R3A, PI4KB, MIPOL1, DOCK7, TUBGCP2, LIN7A, TCF7L2, PDRG1, TEAD2, DVL1, MTMR12, NCKIPSD, SEC16A, REEP4, XPR1, PBK, CSNK2B, MPP7, SRPRA, MPHOSPH9, IFFO1, PXDC1, RASAL2, GRIP1, PPP6R1, SSX2IP, NHERF2, ELP1, MCMBP, WWTR1, INPP5F, ACSL3, CDK17, CEP162, MTMR3, PARVG, CCDC77, BAIAP2, SPICE1, TBK1, BTRC, AKAP9, LRCH3, STRIP1, LRCH2, ITCH, ARAF, DKC1, SLMAP, CUL7, ZFP36L2, HDAC7, SNRPD2, KIF2C, SAV1, CCDC88C, RPAP3, PAK1, ANKRD26, BCR, CADM1, SIPA1L3, TEAD1, STK4, MAP3K2, CCDC85C, STK24, AP3M1, MIA3, STUB1, GARRE1, MST1, ERBB4, SIPA1L2, SHKBP1, STK38L, ANKRD1, DROSHA, PATJ, PARP8, RBFA, RAF1, EGFR, CDK18, DNAAF10, TRIM27, RABEP1, MAST2, LNX2, STRN3, SH3PXD2A, RAPGEF6, ATP5F1C, MAP2K2, HECTD1, KIAA0753, PEAK1, UNK, PPP6R3, KIF13B, CEBPA, CWC22, PPP1R9A, KLC4, CCDC138, STXBP4, CSNK1E, PPP2R5D, CAMKK1, NYNRIN, GID8, RALGAPA1, TBC1D1, DBN1, CDK16, WWC2, TPM1, PLEKHA5, SNAI2, YAP1, ANKRD44, AGAP3, EDN1, MPDZ, YLPM1, SAMD4B, RASSF5, YWHAG, GLMN, PPP1R13B, SIKE1, LATS2, GSK3B, NCKAP1, PPP1CB, USP9X, YWHAH, BCL9L, VAPA, DPY30, TIMM13, XPO6, CYFIP2, YES1, CBL, ARHGEF7, SMR3B, TP53BP2, STIP1, TSPYL1, ANKS1A, DIAPH3, ANXA2, JCAD, WWC1, AMOT, SACK1B, FGFR1OP2, CRTC3, RALGPS2, PRKCI, PPP6R2, DCAF7, TRIM41, DVL3, KIAA1549, CNST, LETM1, AMOTL1, THAP12, PFDN6, AMPD2, RAD18, PARD6G, DMTN, NAV1, HADHB, AURKB, VPS33B, CEP72, AP3B1, SH3GLB2, RSU1, CDC37, KIRREL1, NRCAM, PLK1, CCSER2, PALS1, SNX18, TJP2, VAPB, CPVL, DYNLL1, DICER1, PDCD2, LIN7C, ERP44, RASSF2, UTRN, CDK6, BAG5, PPP1R13L, KCMF1, PPFIA1, CCDC6, DCAF1, LIMA1, MTREX, NINL, LATS1, FOXO3, NEDD4L, SAP18, PFKFB2, ERLIN2, BIRC6, CGN, ETFA, CRB1, USP54, DNAJA3, TRAPPC14, ACAD11, LMTK2, WBP2, MYO6, PLEKHG1, PTPN13, CDCA2, DDX6, HDAC5, NHSL3, FBF1, CASK, TUBB6, GIGYF2, CDC25C, ACTR1A, WDR82, TEAD3, DLG4, RALGAPB, RIF1, WDR77, TBC1D4, KIFBP, ZCCHC8, TP73, RASSF1, MAP1S, HDAC4, RUNDC3B, AP2A2, TIPRL, CPAP, CEP295, PLEKHA7, MOB2, ANKRD28, MAP2K1, PPP1R2, FAS, MOB4, STRN4, RADIL, RAB11FIP1, NADK, VIPAS39, RABGEF1, DENND4C, BAX, TBKBP1, SMAD4, CORO1C, KIAA1671, AP3D1, PGAM5, MARK3, ENY2, SRRM2, IRS2, FBXL16, PPP6C, DLGAP4, KIF7, DVL2, SRRM1, SCML1, TAB1, CARM1, SAMD4A, DLG1, OXA1L, SNTB1, PKP4, EDC3, SCRIB, RNPS1, LMO7, RPL36A, POLR2A, IGBP1, HECW2, TRAPPC10, FMNL1, NF1, AFDN, STK38, PPP1CA, RAE1, SORBS1, RASSF4, FBXW11, CSPP1, SRPRB, RASSF8, TBC1D5, WDR62, MPP2, MAGI1, CALD1, PTPA, LUZP1, PCBP1, G3BP1, DENND1A, AZGP1, PKP2, KSR1, CCND1, PPFIBP1, CEP170, BAG3, DOCK11, SOX9, DDB1, ATP5PO, LARP1, PUM1, HACL2, CLASP1, TPRN, SUGT1, EPS8, RBBP4, CTTNBP2, HDAC6, TRIM37, LZTS2, GTF3C4, AP2A1, TRIM32, CPSF6, AMOTL2, CCT6A, PHLDB2, CEP89, TTC28, NFATC4, CRTC2, NIPSNAP1, STK3, E2F1, AP3S1, DOCK6, HAUS3, NEK4, BRAF, KLC2, CD44, CRLF3, SHROOM3, DLG3, AIP, WDR26, ANKRD52, AURKA, CLIP1, GIT1, TP63
